Paper: PMC3605095
Source: Rummagene, which extracts columns of genes from supplementary tables. Genes are given as human symbols even where the study used another organism, and not in the table's order.

Column: 1471-2296-14-29.nxml--ICPC_code
Caption: disease, diabetes mellitus and/or chronic kidney disease according to their electronic patient record (Table **1**)  Exclusion criteria for prevention consultation cardiometabolic risk (ICPC-codes [International classification of primary care]) (not reported previously)K74K75K76K77K78K79K82K83K84K86K87K89K90K91K92T90T93U88U99
Genes (10): KRT74, KRT75, KRT76, KRT77, KRT78, KRT79, KRT82, KRT83, KRT84, KRT86
